Paper: PMC9886283 (part 24 of 238)
Gene lists read by software from the paper's tables and supplementary files (Rummagene). Names were converted to human gene symbols, whatever the organism studied; row order is not kept.

Column: Table1.XLSX-target_module_up_symbol-Unnamed_199
Caption: Click here for additional data file
Genes (2483): ABCA1 ABCA2 ABCB6 ABCC10 ABCC5 ABCF1 ABCF2 ABCG2 ABCG4 ABHD11 ABHD2 ABHD4 ABHD6 ABI1 ABT1 ACACA ACAD10 ACLY ACO2 ACOT11 ACOT13 ACOT8 ACOX3 ACSL3 ACSL6 ACTL6A ACTN3 ACTR1A ACTR6 ACVRL1 ADAM10 ADAM15 ADAM23 ADAM30 ADAM9 ADAMDEC1 ADAMTS6 ADAR ADAT1 ADCY3 ADD1 ADGRB2 ADGRE2 ADGRE5 ADH5 ADK ADM2 ADPRM ADRA2A ADRB2 ADSL AFF1 AFG3L2 AGAP1 AGBL2 AGFG1 AGFG2 AGL AGR2 AGTR1 AHCY AHSA1 AIMP1 AIP AIRIM AK1 AKAP5 AKAP7 AKR1A1 AKR1C1 AKR7A2 ALDH3A1 ALDH5A1 ALDH8A1 ALDOA ALDOC ALG13 ALG3 ALG8 ALS2CL AMBRA1 AMD1 AMFR AMT AMZ2 ANAPC1 ANAPC5 ANGPTL2 ANK1 ANKFY1 ANKLE2 ANKMY1 ANKRA2 ANKRD17 ANKRD26 ANO1 ANO2 ANOS1 ANP32B ANXA5 ANXA6 AOC2 AP1B1 AP2S1 APBA2 APBB2 APC2 APLP1 APLP2 APOBR APOE APOM APPBP2 APPL1 AQP4 AQP7 AREL1 ARFIP2 ARHGAP19 ARHGEF10 ARHGEF15 ARHGEF17 ARHGEF4 ARHGEF6 ARHGEF9 ARID1A ARID3A ARID4B ARK2N ARL4C ARL4D ARL6IP1 ARMC6 ARMCX1 ARMCX4 ARMH3 ARPC1A ARPC3 ARPC5L ARPP19 ARSA ARSB ASAH1 ASB7 ASF1B ASNSD1 ASPHD1 ASTN1 ATAD2B ATF1 ATF3 ATF6 ATG13 ATG14 ATG2B ATG4B ATG5 ATP11B ATP13A3 ATP1B3 ATP2A3 ATP2B2 ATP2B4 ATP2C2 ATP5F1A ATP5IF1 ATP5MC1 ATP5PB ATP6AP1 ATP6V0B ATP6V0E1 ATP6V1F ATP7A ATP7B ATR ATRNL1 ATXN7L3B AURKB AVPR1A AXIN1 B2M B3GALT2 B3GALT4 B3GAT1 B3GAT3 BACE2 BACH1 BAG5 BAHD1 BAIAP2 BANP BAP1 BARD1 BAZ1A BBX BCAN BCL11A BCL2L14 BCL2L2 BCL7B BCL9 BCORL1 BCR BEGAIN BFAR BIN3 BIRC2 BIRC5 BLMH BLTP2 BLZF1 BMAL1 BMP2 BNIP3 BORA BPNT2 BPTF BRAF BRCA1 BRD1 BRD3 BRD8 BRD9 BRF2 BRINP1 BRPF1 BRSK2 BST2 BTBD1 BTBD8 BTG3 BTN2A1 BTRC BUB1 BUB1B BUB3 BUD23 BUD31 BZW1 C10orf95 C11orf58 C19orf53 C1GALT1 C1QA C1QB C1orf174 C1orf54 C2 C2CD2 C2CD3 C2orf42 C3 C3AR1 C5 C5orf15 C6 C6orf47 CA10 CA14 CA5B CA8 CAB39 CABP1 CABYR CACNA1G CACNA1I CACNB1 CACNB3 CACNG3 CACNG4 CACYBP CADM1 CALB1 CALCRL CALM3 CALML4 CAMK1 CAMK1D CAMK1G CAMK2A CAMP CAND1 CANT1 CANX CAP1 CAPN15 CAPNS1 CARD14 CARD9 CARTPT CASP1 CASP10 CASP8 CASP9 CASZ1 CAVIN2 CBFA2T2 CBFA2T3 CBLB CCDC177 CCDC186 CCDC25 CCDC28A CCDC57 CCDC59 CCDC6 CCDC92 CCDC93 CCL18 CCL21 CCN4 CCN5 CCNA1 CCNA2 CCNF CCNT1 CCPG1 CCR1 CCR2 CCT3 CCT4 CCT6A CCT7 CD160 CD163 CD1A CD209 CD28 CD300A CD300C CD3E CD40 CD79B CD9 CDC123 CDC14A CDC25B CDC42 CDC42BPA CDC5L CDC73 CDCA3 CDCA4 CDCP1 CDH1 CDH11 CDH13 CDH20 CDH22 CDHR1 CDK18 CDK19 CDK2 CDK2AP1 CDK5R1 CDKL1 CDKN2D CDON CDR2 CEBPA CEBPD CEBPG CELF1 CELF3 CEMIP2 CEND1 CENPA CENPE CENPF CEP170 CEP192 CEP250 CEP63 CEP70 CERK CES1 CFAP74 CFDP1 CGGBP1 CGRRF1 CHAF1B CHCHD3 CHD4 CHEK2 CHKA CHKB CHM CHMP2A CHMP7 CHRNA10 CHST15 CHSY1 CHUK CIAO3 CIC CILP CIRBP CISD1 CISH CIT CKAP5 CLBA1 CLCA4 CLCN6 CLDN5 CLDND1 CLEC10A CLEC16A CLEC4A CLEC5A CLIC4 CLINT1 CLIP4 CLK3 CLN5 CLPP CLPX CLTC CLTCL1 CMA1 CMC2 CMPK1 CNIH1 CNNM1 CNNM4 CNOT2 CNOT4 CNR2 CNTN2 COA1 COG5 COL16A1 COL6A1 COL8A2 COLEC11 COLQ COMMD4 COMP COPA COPS7B COPS8 COQ10B COQ2 CORIN CORT COX11 COX6C COX7A2 CPED1 CPNE3 CPSF4 CPSF6 CPSF7 CPT1A CPTP CPVL CRB1 CREB3L1 CRELD1 CREM CRHR1 CRIP1 CRKL CRMP1 CROCC CRTAP CRY1 CRYBG3 CSE1L CSF2RA CSGALNACT1 CSNK1E CSRNP2 CSRP2 CST3 CST7 CSTB CSTF1 CTBP2 CTBS CTDNEP1 CTDSP1 CTDSPL CTIF CTNNAL1 CTNNB1 CTNS CTR9 CTRL CTSA CTSF CTSL CTSV CUX2 CX3CR1 CXCL2 CXCL8 CXCR2 CXCR3 CXCR4 CYB561 CYB5A CYB5R1 CYB5R3 CYC1 CYP26B1 CYP2J2 CYP46A1 CYP4B1 CYP7B1 CYTH1 CYTH2 DAAM2 DAGLA DAP3 DAPK1 DAPK2 DAPK3 DAPP1 DARS1 DARS2 DAXX DAZAP1 DBF4 DBN1 DBR1 DCAF1 DCAF15 DCAF17 DCAF8 DCK DCLK2 DCP2 DCUN1D2 DDB1 DDIT3 DDOST DDRGK1 DDX10 DDX25 DDX39A DDX42 DDX43 DDX47 DDX56 DDX6 DEK DENND1A DENND1C DENND2B DENND2D DENND5B DENR DEPDC5 DGCR2 DGKA DGKD DGKI DHCR7 DHDDS DHRS1 DHRS7 DHX16 DHX29 DHX40 DHX57 DIDO1 DIMT1 DIPK2B DIRAS3 DLD DLGAP1 DLGAP4 DMXL1 DNAAF11 DNAAF5 DNAI2 DNAI4 DNAJB1 DNAJB5 DNAJC15 DNAJC17 DNAJC2 DNAJC3 DNAJC8 DNAJC9 DNASE2 DNM1 DNM2 DNM3 DNMT1 DNMT3B DOC2A DOCK10 DOCK4 DOCK9 DOK3 DOP1B DPEP2 DPF1 DPF2 DPF3 DPM1 DPP6 DRAM1 DRC9 DRG1 DSC1 DSC2 DTWD1 DUS1L DUSP10 DUSP11 DUSP22 DUSP6 DYM DYNC1I1 DYNLRB1 DYNLT1 DYRK1A DYRK1B DYRK3 E2F2 E2F3 E2F8 E4F1 EBF2 EBLN2 EBNA1BP2 EBP ECI1 ECI2 ECM2 ECPAS EDF1 EDIL3 EEA1 EEF1AKMT3 EEF1D EEF1E1 EFHD1 EFHD2 EFNB1 EFR3A EFR3B EFS EGF EGR3 EHD1 EHMT2 EI24 EIF1 EIF2B1 EIF2S2 EIF3E EIF3H EIF3J EIF3K EIF4A1 EIF4B EIF4EBP1 EIF4G3 EIF4H EIF5A2 EIF6 ELAVL2 ELF4 ELK1 ELK3 ELL ELOA ELOC ELOVL1 EMC6 EML4 ENGASE ENPP2 ENTPD7 EOLA2 EPB41L1 EPB41L5 EPCAM EPHA5 EPHB1 EPHB4 ERAP1 ERAP2 ERC2 ERCC5 ERGIC2 ERGIC3 ERICH1 ERLIN1 ERMP1 ERN1 ERP44 ESPL1 ESR2 ESRRA ESRRG ETAA1 ETHE1 EVL EXOSC8 EXOSC9 EXTL1 F2R FABP5 FADS1 FADS3 FAIM FAM110D FAM111A FAM114A1 FAM120A FAM168B FAM184A FAM20B FAM216A FAM222B FAM53C FANCL FAS FASTKD1 FASTKD4 FASTKD5 FAT1 FAT2 FAT4 FAU FBXL15 FBXL7 FBXO11 FBXO28 FBXO38 FBXO42 FBXW11 FBXW4 FERMT2 FERRY3 FFAR3 FGD6 FGF12 FGF5 FGFR1 FGFR2 FGFR3 FGFR4 FH FHOD3 FIBP FIG4 FIRRM FKBP11 FKBP14 FKBP1B FLAD1 FLNB FLRT1 FLT1 FLT3LG FNBP1 FOXF1 FOXJ3 FOXO3 FOXO4 FOXP3 FPR3 FRG1 FRK FRMPD1 FRY FRYL FSD1 FSTL3 FUBP1 FUT2 FUZ FYCO1 FZD4 FZD6 GAA GAB2 GABARAPL1 GABARAPL2 GABBR2 GABRA1 GABRD GADD45A GADD45GIP1 GAGE1 GALE GAN GAR1 GBF1 GBX2 GCFC2 GCHFR GCK GCN1 GCNT1 GCNT3 GDAP1 GDAP2 GDI1 GDI2 GDPD5 GEMIN2 GET1 GFOD1 GFUS GGCT GGNBP2 GHITM GHR GINS2 GIPC1 GIPC2 GJC1 GLI1 GLI2 GLRX GLRX3 GLRX5 GLT8D1 GLUD1 GLUL GM2A GMCL1 GMDS GMEB2 GMFB GMIP GNB1L GNB2 GNG12 GNG13 GNL3 GNLY GNRH1 GOLGA4 GOLGB1 GOLPH3 GOLT1B GOSR2 GOT2 GPATCH1 GPATCH2 GPATCH2L GPATCH3 GPATCH8 GPC1 GPD1L GPER1 GPI GPN3 GPR137 GPR137B GPR153 GPR157 GPR183 GPR3 GPR63 GPR85 GPR87 GPRASP1 GPRASP3 GPRC5B GRAMD1C GRB14 GREM1 GRIA1 GRIK1 GRIK2 GRIK4 GRIN1 GRK3 GRK4 GRM3 GRM5 GRN GRSF1 GSN GSTP1 GSTZ1 GTF3A GTPBP4 GTPBP8 GTSE1 GYS2 H1-2 H2BC11 H2BC12 H2BC21 H6PD HABP4 HACD2 HAPLN1 HAS1 HAUS5 HBB HBP1 HCLS1 HDAC1 HDAC11 HDAC2 HDDC2 HECA HERC4 HERC6 HES1 HGS HIF3A HIKESHI HILPDA HINFP HINT1 HIP1 HIPK1 HIPK2 HIRIP3 HIVEP1 HJURP HK1 HK2 HK3 HLTF HMGCL HMGN1 HMGN3 HMGN4 HMMR HMOX1 HNRNPA2B1 HNRNPA3 HNRNPD HNRNPDL HNRNPF HNRNPH3 HNRNPK HNRNPM HOMER1 HOXA10 HOXA3 HOXB5 HOXB7 HOXC10 HOXC13 HOXC5 HOXC6 HOXD10 HP HPRT1 HRH3 HS1BP3 HS2ST1 HS3ST1 HS6ST1 HSD11B2 HSD17B10 HSD17B12 HSF2 HSP90B1 HSPA12A HSPA14 HSPB1 HSPB3 HSPB8 HSPD1 HTATSF1 HTR2A HYAL1 HYI HYOU1 IBTK ICA1 ICAM1 ICAM3 ICAM5 ICMT ICOSLG ID2 ID4 IDI1 IER5 IFFO1 IFI16 IFI44 IFIH1 IFIT3 IFNAR1 IFRD1 IFT140 IFT25 IFT27 IFT38 IGF2BP2 IGFBP3 IGSF9B IKBKE IKZF1 IKZF2 IL11 IL13RA1 IL18 IL1B IL1R1 IL1R2 IL2RG IL6 ILRUN IMP3 IMP4 IMPACT INPP1 INPP5D INPP5J INPP5K INPPL1 INTS13 INTS9 INVS IP6K1 IQSEC3 IRAG2 IRAK1 IRF2 IRX5 ISCU ISG20L2 ISOC2 ISYNA1 ITFG1 ITGA2 ITGB3 ITPKA ITPKC ITPR1 JADE2 JAK1 JCAD JCHAIN JMJD1C JOSD1 JPT1 JRKL JTB JUN JUNB JUND KALRN KANK1 KANK2 KANSL2 KAT7 KATNIP KBTBD11 KCNA1 KCNAB1 KCNC1 KCND1 KCND2 KCNH6 KCNIP2 KCNJ6 KCNJ9 KCNK10 KCNK15 KCNK2 KCNN2 KCNN3 KCTD13 KCTD15 KCTD7 KDELR2 KDM2A KDM5A KHDRBS2 KIAA0319 KIAA0753 KIAA0930 KIAA1549L KIDINS220 KIF14 KIF18B KIF20A KIF21B KIF2C KIF3C KIFAP3 KIFC1 KIFC3 KIT KITLG KLC2 KLF13 KLF3 KLF4 KLF8 KLF9 KLHDC2 KLHDC3 KLHL21 KLHL29 KLHL9 KLRB1 KMT2A KNOP1 KNTC1 KPNA3 KPNA4 KRR1 KRT10 KRT19 KRT2 KRT7 KRT9 KTN1 LAGE3 LAMB1 LAMB2 LAMC1 LAPTM4B LAPTM5 LARGE1 LARP1 LARP4 LARS1 LATS1 LDAF1 LDB3 LETMD1 LGALS8 LGALS9 LGALSL LGMN LILRB2 LIMK1 LIMK2 LIMS1 LINS1 LLGL1 LMF1 LMF2 LMO3 LONRF3 LOX LOXL1 LPAR3 LPP LRBA LRCH4 LRIG1 LRIG2 LRP10 LRP12 LRP2BP LRP3 LRRC32 LRRC59 LRRK1 LRRN2 LSM12 LSM4 LSM5 LSM6 LSM8 LSP1 LTA4H LTB LTBP4 LTBR LTF LUC7L3 LUM LY6G5C LY75 LYPLA2 LYST LZTR1 LZTS1 MACF1 MACO1 MACROH2A1 MAD2L1 MAF MAFF MAL MAMLD1 MAN1A2 MAN2B1 MAN2C1 MANEA MANF MANSC1 MAP1LC3B MAP2 MAP2K5 MAP3K1 MAP3K4 MAP3K7CL MAP4 MAP9 MAPK13 MAPK1IP1L MAPK7 MAPKAPK5 MAPKBP1 MAPRE3 MARCKS MARK1 MAST1 MAU2 MBD2 MBNL2 MBTD1 MBTPS1 MC4R MCFD2 MCL1 MCOLN1 MCPH1 MCUB MDC1 MDFIC MDM2 MED12 MED14 MED16 MED22 MED28 MED6 MED9 MELK MEPCE MEST MET METAP1 METTL3 MFAP1 MFAP3 MFSD1 MGAT3 MGST2 MICAL2 MICALL1 MICALL2 MICB MICU2 MID2 MIER2 MINDY2 MIOS MKRN1 MLLT11 MMD MMP1 MMP14 MMP24 MMP27 MMRN1 MMRN2 MMS19 MN1 MOAP1 MOCS1 MON1B MOSPD3 MPG MPHOSPH10 MPHOSPH9 MPI MPZL1 MRM2 MROH7 MRPL15 MRPL16 MRPL17 MRPL20 MRPL23 MRPL3 MRPL42 MRPL46 MRPS10 MRPS12 MRPS31 MRPS33 MRPS7 MRTO4 MSH2 MSL1 MSL2 MSMO1 MST1 MST1R MTAP MTCH2 MTDH MTFR1 MTG1 MTHFD1 MTHFD2 MTMR1 MTMR11 MTMR12 MTMR3 MTMR6 MTOR MTRF1 MTSS1 MTSS2 MUL1 MVP MX1 MXD1 MXI1 MYBL2 MYBPH MYC MYCBP2 MYCT1 MYD88 MYDGF MYF5 MYH7B MYH9 MYL6B MYL9 MYLK MYO10 MYO15B MYO1B MYO1E MYO1F MYOZ1 MZB1 NAA16 NABP1 NABP2 NACAD NAGA NAIP NAMPT NAP1L1 NAP1L2 NASP NBN NBR1 NCAPG NCAPG2 NCAPH NCK1 NCOA4 NCS1 NDC1 NDC80 NDEL1 NDFIP1 NDN NDP NDRG2 NDST3 NDUFB1 NDUFC1 NEB NEK11 NEK3 NEK7 NEK9 NELFB NEMP1 NEU1 NEU3 NEURL1 NEUROD2 NF2 NFASC NFATC3 NFATC4 NFIL3 NFKBIA NFKBIE NFX1 NFYA NGFR NHERF1 NIN NIPA2 NIPSNAP1 NIPSNAP3B NIT1 NIT2 NLGN3 NLGN4X NLRP3 NME4 NMI NMT1 NOAZFP NOL9 NOLC1 NOP53 NOS3 NOTCH1 NOTCH4 NOVA2 NPC1 NPM1 NPM3 NPR1 NPR3 NPRL2 NR1H2 NR2C2 NR2F2 NRBF2 NRDE2 NRIP3 NRP1 NSG1 NSL1 NSMF NSUN6 NT5C NUAK1 NUCB1 NUCB2 NUCKS1 NUDT11 NUDT13 NUDT3 NUMB NUP107 NUP43 NUP54 NUP88 NXF1 NXN NXPH4 OAS3 ODR4 OGDH OGDHL OIP5 OLA1 OLFML2A OMD OMG OPCML OR12D2 OR12D3 ORAI2 ORC2 ORC3 ORM1 OS9 OSBPL2 OSTM1 OTUD4 OXSM P2RX1 P2RX4 P3H4 P4HA1 P4HA2 P4HTM PABPC4 PACS1 PADI2 PAFAH2 PAK1IP1 PAK6 PALB2 PAM PAM16 PAN2 PANK3 PARK7 PARL PARM1 PARP11 PARP6 PAX3 PCBP3 PCDH12 PCDHB12 PCDHB6 PCGF2 PCID2 PCK1 PCK2 PCLO PCMT1 PCNX2 PCSK1 PCSK5 PCTP PDCD2 PDCD4 PDCD6IP PDE3A PDE6B PDGFA PDGFRL PDIA5 PDLIM1 PDZD2 PDZD8 PDZK1IP1 PEBP1 PECR PEG3 PEPD PER1 PEX26 PFAS PFKFB1 PFKFB2 PGAP2 PGAP6 PGBD5 PGLYRP4 PGM1 PHB1 PHC1 PHF2 PHF24 PHKA2 PHKB PHKG2 PHYH PIAS2 PIAS3 PIBF1 PIDD1 PIGB PIGV PIK3C3 PILRB PIP4K2B PIP5K1B PITRM1 PKD2 PKIA PKIG PLA2G4C PLA2G6 PLAA PLAC8 PLCG1 PLCL2 PLEKHA2 PLEKHA6 PLEKHB1 PLEKHH3 PLEKHO1 PLK1 PLOD3 PLPP2 PLS1 PLSCR4 PLXNA1 PLXNB1 PMEPA1 PMPCA PMPCB PNKP PNOC PNPLA6 PNPO POGLUT2 POLA1 POLDIP2 POLE2 POLM POLR2B POLR2D POLR2F POLR2H POLR3D POMGNT1 POU3F1 POU3F3 POU6F1 PPARD PPARGC1A PPAT PPCDC PPFIA2 PPFIA3 PPIA PPIC PPID PPIH PPIP5K1 PPL PPM1G PPOX PPP1CA PPP1CC PPP1R13B PPP1R16B PPP1R37 PPP1R3A PPP1R8 PPP2R3B PPP3CA PPP3CC PPP3R1 PPP4R3A PPP6R2 PPRC1 PRAF2 PRAMEF10 PRC1 PRCP PRDM1 PRDM13 PRDM2 PRDX1 PRDX4 PRG4 PRKAB2 PRKAG1 PRKCH PRKCQ PRKCSH PRKD1 PRKX PRMT1 PRMT5 PROS1 PROZ PRP4K PRPF19 PRPF38B PRPF39 PRPS1 PRPS2 PRR5L PRSS16 PRSS22 PRSS53 PRX PSAT1 PSG2 PSIP1 PSMA4 PSMA5 PSMB1 PSMB4 PSMB9 PSMD12 PSMD13 PSMD14 PSMD4 PSME2 PSMF1 PSTPIP2 PTBP2 PTCH1 PTDSS1 PTEN PTGER4 PTGES PTGS2 PTK2B PTP4A2 PTP4A3 PTPA PTPN12 PTPN14 PTPRC PTPRH PTPRK PTPRO PTPRT PTS PTX3 PUDP PUM3 PXMP2 PXMP4 PYCR1 QKI QSER1 R3HCC1L RAB11A RAB15 RAB1A RAB20 RAB27A RAB27B RAB36 RAB3A RAB40C RAB4A RAB5A RAB7A RABIF RACGAP1 RAD1 RAD21 RAD50 RAD51AP1 RAD54L RAD54L2 RAD9A RADX RALA RALGAPA1 RALGPS2 RALY RALYL RANBP10 RANBP3 RAP1A RAPGEF4 RARRES1 RASAL1 RASGRF1 RASGRP3 RASL10A RASSF8 RBBP4 RBBP5 RBBP7 RBFA RBFOX1 RBKS RBM10 RBM19 RBM22 RBM23 RBM28 RBM3 RBM41 RBM4B RBMS2 RC3H2 RCAN1 RCBTB2 RCC1L RCHY1 RCOR1 RELB RELN REPIN1 RER1 REV1 REX1BD RFC3 RFK RFNG RFX3 RGS14 RGS2 RHBDL1 RHCE RHEB RHOA RIBC2 RIC3 RIF1 RING1 RIOX2 RIPK1 RIPOR1 RITA1 RLF RLN2 RMI1 RMND5B RNASEH1 RNASEH2A RNF125 RNF126 RNF138 RNF139 RNF25 RNF4 RNFT2 RNH1 RNMT ROBO3 ROBO4 ROCK2 ROM1 ROR1 RPA3 RPA4 RPGRIP1L RPIA RPL15 RPL17 RPL18 RPL27A RPL29 RPL30 RPL31 RPL32 RPL35 RPL36AL RPL37 RPL39L RPL41 RPL5 RPLP0 RPLP1 RPP38 RPP40 RPS16 RPS2 RPS27 RPS29 RPS6KA3 RPSA RPUSD2 RRAGC RRAS RRBP1 RREB1 RRM1 RRP1 RRP8 RRS1 RSBN1 RSF1 RSU1 RTCB RTRAF RUFY1 RUSC2 RUVBL1 RUVBL2 RWDD1 RWDD2A RXRA RYR2 S100A13 S100A2 S100A4 S100A5 S100A9 S1PR5 SACS SAE1 SALL2 SAMD14 SAMD4B SAMD9 SAMM50 SAP130 SAR1B SASH1 SASH3 SATB1 SCAF11 SCAF8 SCAMP2 SCAMP3 SCARF1 SCD SCG3 SCGN SCLY SCMH1 SCN1B SCN3A SCN7A SCNN1D SCO2 SCP2 SCRN3 SCUBE2 SCYL3 SDAD1 SDC2 SDC3 SDF2 SDF2L1 SDHB SDHC SEC13 SEC14L5 SEC23IP SEC24A SEC24D SEC61G SECISBP2L SEH1L SEL1L3 SELE SELENOT SELL SEMA3A SEMA4A SEMA4F SEMA6A SENP7 SERGEF SERINC3 SERPINA1 SERPINB13 SERPINB7 SERPINB9 SERPING1 SERPINH1 SESN1 SET SETD1A SETD5 SETDB1 SEZ6L SF3B3 SFPQ SFXN1 SGPP1 SGSM3 SH3BP1 SH3GLB1 SHC1 SHCBP1 SHFL SHMT2 SHOC2 SHQ1 SIGLEC8 SIL1 SIM1 SIPA1L1 SIRPA SIRT4 SIRT7 SIT1 SKA1 SKIC8 SKP2 SLA SLC11A1 SLC11A2 SLC12A4 SLC16A6 SLC19A1 SLC1A2 SLC1A6 SLC22A5 SLC24A2 SLC25A1 SLC25A12 SLC25A13 SLC25A17 SLC25A20 SLC25A38 SLC27A2 SLC27A5 SLC2A11 SLC30A5 SLC34A2 SLC35B1 SLC35C1 SLC35D1 SLC35E2B SLC35F6 SLC37A1 SLC37A4 SLC38A10 SLC38A6 SLC39A4 SLC3A2 SLC41A3 SLC44A4 SLC4A3 SLC50A1 SLC61A1 SLC67A1 SLC68A1 SLC6A9 SLC75A1 SLC7A4 SLC8A2 SLC9A6 SLCO3A1 SLFN12 SLIT1 SLITRK2 SLITRK5 SLK SMAD2 SMAD3 SMAGP SMARCC1 SMC3 SMC4 SMCO4 SMG1 SMG5 SMG9 SMIM7 SMPD1 SMS SNAI1 SNAP23 SNAP25 SNAPC2 SNCB SNF8 SNRK SNRNP200 SNRNP35 SNRNP40 SNRPA1 SNRPB SNRPD1 SNRPF SNRPG SNRPN SNTB1 SNU13 SNUPN SNW1 SNX11 SNX13 SNX16 SOCS1 SOD2 SORBS3 SORCS3 SORD SORT1 SOX13 SOX2 SOX3 SOX5 SPAG5 SPARCL1 SPART SPC25 SPDL1 SPG21 SPINT1 SPOUT1 SPRED2 SPSB1 SPTB SPTLC2 SQLE SQOR SQSTM1 SRC SREK1 SRF SRI SRPRB SRPX SRPX2 SRR SRRM1 SRSF11 SS18 SSB SSBP1 SSBP3 SSNA1 SSR2 ST14 ST3GAL4 ST3GAL5 ST6GALNAC2 ST7 ST8SIA3 STAG2 STAP2 STARD7 STAT1 STAT2 STEAP1 STEAP1B STEEP1 STIL STIMATE STK10 STK17B STK24 STK39 STK4 STMN1 STRN STRN4 STX16 STXBP1 STXBP5L STYK1 STYXL1 SUCLG2 SUGCT SUGP1 SULT1A1 SULT2B1 SUMO1 SUPT16H SUPT3H SUPT6H SUSD4 SUV39H1 SUZ12 SV2A SWAP70 SYF2 SYN1 SYNE2 SYNE3 SYNJ1 SYNPO SZT2 TACC3 TAF10 TAF13 TAF1A TAF1C TAF4 TAF5L TAGLN3 TAP1 TBC1D16 TBC1D4 TBC1D5 TBCA TBCB TBCC TBL1X TBL2 TBP TBPL1 TBR1 TBX1 TBX19 TBX2 TBX21 TBX5 TBXA2R TCAF1 TCEA1 TCEAL2 TCEAL9 TCF15 TCFL5 TCN1 TCN2 TCP1 TCTN1 TCTN3 TDG TDP1 TECR TEDC2 TEFM TERF1 TERT TESK2 TF TFAP2A TFCP2L1 TFDP1 TFIP11 TGFA TGFB3 TGM3 THAP12 THAP7 THEM6 THOC2 THUMPD1 THUMPD2 TIMM13 TIMM17A TIMM22 TIMM23 TIMM44 TIMM8A TIPIN TLE4 TLL2 TLN2 TLR1 TLR2 TM4SF5 TM7SF2 TMBIM1 TMBIM6 TMCC1 TMCO1 TMED3 TMEM123 TMEM127 TMEM131 TMEM160 TMEM177 TMEM208 TMEM214 TMEM254 TMEM53 TMEM80 TMEM87A TMEM8B TMEM94 TMLHE TMX2 TMX4 TNFRSF11A TNFRSF11B TNFRSF17 TNFRSF21 TNFRSF25 TNFRSF9 TNFSF15 TNFSF8 TNIP1 TNN TNNI3 TNS1 TNS2 TNS4 TOM1 TOM1L2 TOMM22 TOP2A TOP3A TOPBP1 TOR3A TOR4A TPD52L1 TPD52L2 TPT1 TPX2 TRA2B TRAF5 TRAK2 TRAM2 TRAPPC10 TRAPPC13 TRAPPC4 TRIM13 TRIM21 TRIM23 TRIM25 TRIM27 TRIM29 TRIM36 TRIM46 TRIM52 TRIM62 TRIM68 TRIP12 TRIP6 TRMT1L TRMT61A TRO TROAP TRPC6 TRPM1 TRPV2 TSC22D2 TSC22D3 TSC22D4 TSEN34 TSGA10 TSKS TSKU TSNAX TSPAN2 TSPAN3 TSPAN6 TSPO TSPOAP1 TSPYL1 TSR1 TTC17 TTC19 TTC28 TTC3 TTC9 TTLL1 TTLL3 TUBB TUBB2A TUBB3 TUBB4A TUBB6 TUSC2 TUSC3 TXLNG TXNL4A TXNRD1 TZMP1 U2AF1 U2AF2 UAP1 UAP1L1 UBA5 UBA7 UBAC1 UBAP1 UBE2A UBE2E1 UBE2G2 UBE2J1 UBE2L6 UBE2M UBE2Q1 UBE2S UBL4A UBQLN2 UBR2 UBR7 UBXN2B UBXN4 UBXN6 UCHL1 UCHL3 UMPS UNC50 UNC5B UNC93A UNG UNKL UPP1 UQCRC1 UQCRFS1 URB1 USB1 USF2 USP1 USP12 USP15 USP27X USP3 USP47 USP49 USP6NL USP7 UTP3 UTRN UVRAG VAC14 VAMP5 VANGL1 VAPB VASH1 VAT1 VAV3 VCP VCPKMT VEGFB VKORC1 VNN2 VOPP1 VPS11 VPS13B VRK1 VSIG4 VSNL1 WASL WBP4 WDHD1 WDR1 WDR11 WDR19 WDR3 WDR41 WDR43 WDR48 WDR7 WDR74 WDR76 WDR82 WDTC1 WFS1 WHR1 WHRN WIF1 WIPI1 WNT11 WNT4 WNT5B WRAP73 WSB2 WT1 WWP1 XBP1 XPNPEP3 XPO1 XPO6 XRCC5 XYLT1 YAF2 YARS2 YIF1A YOD1 YRDC YTHDF1 YTHDF2 YTHDF3 YWHAQ YY1 ZBP1 ZBTB11 ZBTB17 ZBTB3 ZC2HC1A ZC3H12A ZC3H3 ZC3H7B ZCCHC10 ZCCHC4 ZDHHC24 ZFAND6 ZFC3H1 ZFP2 ZFP36 ZFP37 ZFR2 ZFYVE26 ZFYVE9 ZKSCAN4 ZKSCAN8 ZMAT5 ZMPSTE24 ZMYM5 ZNF10 ZNF132 ZNF135 ZNF142 ZNF148 ZNF154 ZNF175 ZNF185 ZNF215 ZNF219 ZNF222 ZNF232 ZNF235 ZNF236 ZNF239 ZNF253 ZNF264 ZNF273 ZNF280D ZNF304 ZNF318 ZNF334 ZNF34 ZNF343 ZNF35 ZNF350 ZNF365 ZNF394 ZNF408 ZNF423 ZNF428 ZNF440 ZNF442 ZNF473 ZNF510 ZNF550 ZNF551 ZNF562 ZNF580 ZNF593 ZNF623 ZNF629 ZNF669 ZNF711 ZNF74 ZNF75D ZNF764 ZNF768 ZNF783 ZNF93 ZNHIT3 ZSWIM1 ZSWIM8 ZWILCH
